Gene lists read by software from the paper's tables and supplementary files (Rummagene). Names were converted to human gene symbols, whatever the organism studied; row order is not kept.

Genes (89): ADA, AK1, APAF1, APP, BAIAP2, BAK1, BAX, BMP2, CASP1, CCND2, CCND3, CCNG1, CCP110, CD81, CDK5R1, CDKN2A, CDKN2B, CEBPA, CLCA2, CYFIP2, DDB2, DDIT3, DDIT4, DEF6, DGKA, DNTTIP2, EPHX1, EPS8L2, F2R, FAM162A, FBXW7, FGF13, FOS, HBEGF, HEXIM1, HINT1, HRAS, IER3, INHBB, IRAK1, ISCU, JAG2, KLF4, LDHB, LIF, NOL8, NOTCH1, NUPR1, PCNA, PITPNC1, PPM1D, PRMT2, PTPRE, RAD51C, RAP2B, RB1, RCHY1, RETSAT, RPL18, RPL36, RPS27L, RRAD, S100A10, SAT1, SEC61A1, SFN, SLC35D1, SLC3A2, SPHK1, ST14, STEAP3, TAP1, TCHH, TCN2, TM4SF1, TNNI1, TP53, TP63, TPD52L1, TRAF4, TRIAP1, TSC22D1, TSPYL2, TXNIP, UPP1, VAMP8, VDR, XPC, ZNF365
Column: mmc2.csv--ID

Paper: PMC11968257
